Source: Rummagene, which extracts columns of genes from supplementary tables. Genes are given as human symbols even where the study used another organism, and not in the table's order.

Genes (15): KLRK1, KIR2DS2, KIR3DL1, KIR2DS5, KIR3DL2, KIR2DL3, KIR2DL4, KIR2DL2, NCR3, KIR2DL1, KIR2DS1, KIR3DS1, CD226, KIR2DS3, KIR2DS4
Column: jcm-09-01030.nxml--Receptor
Caption: Instead, NK cells express a plethora of unique cell surface inhibitory and activating receptors (**Table 1**)  Activating and inhibitory human natural killer (NK) cell receptorsNKG2DCD94-NKG2CKIR2DL4KIR2DS1KIR2DS2KIR2DS3KIR2DS4KIR2DS5KIR3DS1NKp30NKp46NKp44DNAM-1KIR2DL1KIR2DL2KIR2DL3KIR3DL1KIR3DL2CD94-NKG2AILT2 (CD85j)CD244 (2B4)CD161 (KLRB1)

Paper: PMC7230811
